Paper: PMC10670537
Source: Rummagene, which extracts columns of genes from supplementary tables. Genes are given as human symbols even where the study used another organism, and not in the table's order.

Column: gels-09-00851.nxml--Batch
Caption: the release of POS from the PEC inserts (Y2) was studied (Table 2 and **Table 3**)  Evaluation of PEC-based hydrogel insertsF1F2F3F4F5F6F7F8F9
Genes (7): ATP5PF, F2, F3, F5, F7, F8, F9
